Paper: PMC9969362
Source: Rummagene, which extracts columns of genes from supplementary tables. Genes are given as human symbols even where the study used another organism, and not in the table's order.

Column: 41392_2023_1371_MOESM1_ESM.docx-1-Genes
Caption: including selenocysteine (SeCys2), selenomethionine (SeMet), selenite (Na2SeO3), EbSelen, and selenium nanoparticles (SeNPs) (Supplementary Fig. **S1a**)  Supplemental material-Clean version
Genes (11): GAPDH, GPX1, GPX2, GPX3, GPX4, SELENOF, SELENOH, SEPHS2, TXNRD1, TXNRD2, TXNRD3
